Paper: PMC11091782
Source: Rummagene, which extracts columns of genes from supplementary tables. Genes are given as human symbols even where the study used another organism, and not in the table's order.

Column: TCA-15-1119-s002.xlsx-Suplement_table_5-gene
Genes (40): PTGER3, POTEG, KRT79, AICDA, KLHDC8A, C6orf52, LCN1, ADRB3, CLDN8, SYT8, CD79B, VGLL2, COL7A1, ELN, TNNI2, IL17B, FCER2, YJEFN3, CD70, APOBEC3A, CBR3, FDCSP, CNTN5, MMP7, CCL17, ARMH2, SERPINA9, CD1C, FCAMR, PRRX2, TCL1A, NMNAT2, NRTN, SPRR2G, LHB, SPOCD1, TBX1, GDF15, CD1B, SNCG

Column: TCA-15-1119-s002.xlsx-Suplement_table_6-turquoiseME
Genes (208): EPHB6, OR52N4, TRAT1, FUT7, IL21, PLA2G2D, HTRA4, FCAMR, ASB2, PAX5, SPIB, CD1C, CCL19, CEACAM21, TREML2, MAP4K1, RUFY4, LCK, FGL2, ARHGAP9, GBP5, SERPINA9, SEPTIN1, IDO1, PTPN7, CR2, EXOC3L4, FLT3, CD22, ZBTB32, SLAMF1, CD2, CD5, TBC1D10C, SLAMF6, MYBPC2, NME8, CD6, GPR171, COL19A1, ADGRG5, PYHIN1, LINGO3, ZNF831, CXCL13, CD1B, UBASH3A, AICDA, IL18RAP, HSF5, GP1BA, HLA-DQB2, CD1E, CD8A, TNFRSF13B, BTN1A1, TRAF3IP3, CXCL9, CD70, TNFRSF13C, S100B, RASGRP2, LAG3, CNR2, SHISAL2A, CADM3, CD48, ITIH1, CST7, CD40LG, CRB2, CDHR1, IL22RA2, CHIT1, GZMH, FASLG, THEMIS, IL2, CBFA2T3, TESPA1, DUSP2, NCR3, CD7, FCRL3, DAZL, BTLA, CXCR3, WNT10A, SELL, GPR31, GPR25, PLA2G2A, SSTR3, GHRL, ITGAL, KEL, CLEC17A, SP140, CLEC6A, BEND4, CARMIL2, TIFAB, CTRL, NIBAN3, FCRLA, STAP1, FCMR, C16orf54, BLK, CCR6, TIGIT, ATP1A4, LTB, CXCR5, PTGDR, TCL1A, SLFN14, CD19, IRAG2, MCOLN2, ITK, FCER2, XCR1, PSTPIP1, GAPT, ICOS, CLEC4E, ANKRD55, ANK2, CALHM6, RHEX, GNLY, CD247, IL17REL, KLHL14, GPR18, IL17A, MS4A1, SCML4, CD79B, ACER1, CLEC10A, GTSF1L, PARP15, IFNG, KLRB1, CCL17, CTLA4, GPR174, IL22, SIT1, KCNJ10, DBH, VPREB3, IKZF3, GZMK, CD96, CXorf65, CD37, TNFSF14, DNAH8, ABCD2, CCR7, FCRL2, SHISA8, LGALS2, P2RX5, SLAMF7, IKZF1, SIRPG, ZBP1, PVALB, CCR4, SLFN12L, GPR82, CD3D, IL21R, SUCNR1, KCNH4, FCRL4, PLD4, CD3E, TMC8, NCOR2, CD226, ADAMDEC1, PDCD1, ZNF80, CLEC4C, TBX21, ZNF683, NLRC3, LTA, SH2D1A, FDCSP, NKG7, LORICRIN, ACAP1, IL26, TTC24, KLRK1, ZAP70, FCRL1, RASAL3, P2RY10, TLR10, RGS8, GZMA
